Source: Rummagene, which extracts columns of genes from supplementary tables. Genes are given as human symbols even where the study used another organism, and not in the table's order.

Genes (29): CHEK2, TP53, BLM, SMARCB1, ARHGEF1, ARID1A, NRAS, MUCL3, ROCK1, SF3B3, CSNK1A1, RHOA, DDX3X, CCND3, SMARCA5, PCBP1, SMARCA4, GNA13, P2RY8, CREBBP, SIN3A, GNAI2, ID3, NHLH1, MEGF6, FANCG, SNRPB2, FBXO11, HNRNPD
Column: 41467_2019_8578_MOESM9_ESM.xlsx-Tabelle3_3-Supplementary_Data_6_Validation_of_somatic_and_germline_SNVs_using_PCR_and_Sanger_sequencing
Caption: SVs were validated by Sanger sequencing based on DNA availability (Supplementary Data 5 and **6**)  Supplementary Data 6

Genes (16): BACH2, PAPLN, IGK, FBXO11, HECW2, SNX1, CD109, SOCS5, LSAMP, TSC22D2, GTPBP8, ANKS1A, IGH, VAT1L, MTAP, COG5
Column: 41467_2019_8578_MOESM8_ESM.xlsx-SV_validations-Unnamed_8
Caption: by WGS: one case each of IGH-CBFA2T3 (4170844, solBL), IGH-HECW2 (4110498, leukBL), and IGK-CCNG1 (41**5**)  Supplementary Data 5

Genes (13): CSNK1G1, CDKN2A, WWOX, GPC5, CBFA2T3, ZMAT3, FBXO11, IGH, SLC8A1, MAP3K7, TRAF3IP2, RMP64, LSAMP
Column: 41467_2019_8578_MOESM8_ESM.xlsx-SV_validations-Unnamed_15
Caption: by WGS: one case each of IGH-CBFA2T3 (4170844, solBL), IGH-HECW2 (4110498, leukBL), and IGK-CCNG1 (41**5**)  Supplementary Data 5

Genes (8): COG5, SNX1, TSC22D2, BACH2, GTPBP8, SOCS5, VAT1L, CD109
Column: 41467_2019_8578_MOESM8_ESM.xlsx-SV_validations-Unnamed_25
Caption: by WGS: one case each of IGH-CBFA2T3 (4170844, solBL), IGH-HECW2 (4110498, leukBL), and IGK-CCNG1 (41**5**)  Supplementary Data 5

Genes (7): MAP3K7, CSNK1G1, SLC8A1, ZMAT3, RMP64, WWOX, TRAF3IP2
Column: 41467_2019_8578_MOESM8_ESM.xlsx-SV_validations-Unnamed_28
Caption: by WGS: one case each of IGH-CBFA2T3 (4170844, solBL), IGH-HECW2 (4110498, leukBL), and IGK-CCNG1 (41**5**)  Supplementary Data 5

Paper: PMC6440956
